Paper: PMC13640334
Source: Rummagene, which extracts columns of genes from supplementary tables. Genes are given as human symbols even where the study used another organism, and not in the table's order.

Column: v1.xml-Table_2-Gene_name
Genes (20): ANGPT2 CCL13 CCL17 CCL2 CCL8 CX3CL1 DCN GZMB GZMH HGF IL15 IL6 IL7 KIR3DL1 LGALS1 MMP7 NOS3 PTN TNFRSF12A TNFSF14

Column: v1.xml-Table_2-Olink_Assay
Genes (19): ANGPT2 CCL13 CCL17 CCL2 CCL8 CX3CL1 DCN GZMB GZMH HGF IL15 IL6 IL7 KIR3DL1 MMP7 NOS3 PTN TNFRSF12A TNFSF14

Column: 12964_2026_3053_MOESM2_ESM.pdf-0-1_0e_02_RESPONSE_TO_TRANSFORMING_GROWTH_FACTOR_BETA
Genes (55): ACACA ACACB ACSL1 ACSS2 ADH1B ADIPOQ BCAT1 CIDEA CYP27A1 ECHDC3 ECHS1 ELOVL5 FASN FGR GM2A GPAM GPD1 H2BC10 H2BC11 H2BC12 H2BC13 H2BC18 H2BC21 H2BC3 H2BC4 H2BC5 H2BC7 H2BC8 H2BC9 H3C11 H3C2 H3C7 H3C8 H4C13 H4C4 HACD2 LEP LIPA LIPE LPL PC PDE3B PLA2G2A PLA2G7 PLAAT3 PLEK PLIN1 PRDX6 PRKAR2B RBP4 RETSAT SCD SORBS1 TM7SF2 TREM2

Column: 12964_2026_3053_MOESM2_ESM.pdf-1-Unnamed_2
Genes (14): H2BC10 H2BC11 H2BC13 H2BC14 H2BC17 H2BC3 H2BC7 H2BC9 H3C11 H3C2 H3C3 H3C7 H3C8 H4C13

Column: 12964_2026_3053_MOESM7_ESM.docx-0-Marker
Genes (5): B3GAT1 GZMB LTA NCAM1 PTPRC

Column: 12964_2026_3053_MOESM8_ESM.xlsx-HIIT_T_vs_Ctrl_T-Table_S2_List_of_differentially_expressed_genes_between_HIIT-T_vs_Ctrl-T
Genes (242): AARD ABCA12 ABCA13 ABCA3 ABHD11 ADGRL4 ALDH1A1 ALYREF ANLN ANXA1 ANXA9 AQP9 ARFGEF3 ARHGAP32 ARL4A ART3 ATP5MF BCAT1 BICDL1 BOP1 BSPRY CACNA1H CALML5 CANT1 CAVIN2 CBX4 CCDC8 CD34 CDH1 CDH5 CEACAM5 CEACAM6 CELSR2 CENPX CEP170B CERS2 CKB CLDN3 CLEC5A CLUH CNN1 COX6C CPB1 CRABP2 CTSB CTSZ CXCL10 CXCL11 CXCL9 CYC1 CYP4X1 DACH1 DCN DCPH1 DCXR DHRS2 DPM2 DPT DPYSL3 DST DUS1L ECM1 EFHD1 EIF4EBP1 ELOVL6 EMCN EMILIN2 EN1 EPCAM EPN3 ESR1 ESRP1 ESRP2 FADS2 FAM110A FAM234B FASN FKBP4 FOXA1 FRMD6 GAL GATA3 GINS2 GPNMB GRHL1 GRHL2 GSE1 GTF3C5 H1-1 H1-2 H1-3 H1-5 H2AC11 H2AC12 H2AC13 H2AC14 H2AC16 H2AC21 H2AC8 H2AJ H2BC10 H2BC11 H2BC12 H2BC13 H2BC14 H2BC17 H2BC18 H2BC21 H2BC3 H2BC4 H2BC5 H2BC7 H2BC8 H2BC9 H3C11 H3C2 H3C3 H3C7 H3C8 H4C13 H4C16 H4C4 HAPLN3 HBB HDGF HES1 HID1 HK2 HMG20B HOXB2 HOXC10 HS3ST2 HSPB1 IGF1R IGFBP3 IGFBP6 IL1RN IL4I1 ILF2 IRX5 ISG15 JUP KCNJ3 KIF12 KIFC2 KRT16 KRT18 KRT8 KRT81 LAMA3 LAPTM4B LCN2 LIPA LMOD1 LOX LRRC59 LSP1 LSR MAL2 MAPK15 MARCKSL1 MCM7 MDH2 MEX3A MGP MME MMP1 MMP10 MMP19 MMRN1 MMRN2 MROH1 MUC5B MYB MYBL1 MYBL2 NAT9 NHERF1 NPL NPNT NPW NQO1 OPLAH OPRPN OXTR PAMR1 PAQR6 PARD6B PDGFD PEG10 PHB1 PHF14 PI15 PIGR PLA2G2A PLEKHA6 POLR2J POP7 POTEE POTEF PRLR PTN PTPRF RAB11FIP1 RAB25 RAP1GAP2 RECQL4 RHPN1 S100A12 S100A14 S100A4 S100A8 S100P SACK1H SERINC2 SGK1 SLC39A6 SLC7A5 SPARCL1 SPP1 SQLE SREBF1 STARD10 SYAP1 SYNGR2 SYTL2 TBC1D16 TBC1D9 TENT5A TK1 TOB1 TOP2A TPD52 TPX2 TRPS1 TSPAN13 TTLL12 TUBB4B UBQLN4 WDR45B ZMYND8 ZNF107

Column: 12964_2026_3053_MOESM8_ESM.xlsx-HIIT_T_vs_Ctrl_T-Unnamed_1
Genes (250): AARD ABCA12 ABCA13 ABCA3 ABHD11 ADGRL4 ALDH1A1 ALYREF ANLN ANXA1 ANXA9 AQP9 ARFGEF3 ARHGAP32 ARL4A ART3 ATP5MF BCAT1 BICDL1 BOP1 BSPRY CACNA1H CALML5 CANT1 CAVIN2 CBX4 CCDC8 CD34 CDH1 CDH5 CEACAM5 CEACAM6 CELSR2 CENPX CEP170B CERS2 CKB CLDN3 CLEC5A CLUH CNN1 COX6C CPB1 CRABP2 CTSB CTSZ CXCL10 CXCL11 CXCL9 CYC1 CYP4X1 DACH1 DCN DCPH1 DCXR DHRS2 DPM2 DPT DPYSL3 DST DUS1L ECM1 EFHD1 EIF4EBP1 ELOVL6 EMCN EMILIN2 EN1 EPCAM EPN3 ESR1 ESRP1 ESRP2 FADS2 FAM110A FAM234B FASN FKBP4 FOXA1 FRMD6 GAL GATA3 GINS2 GPNMB GRHL1 GRHL2 GSE1 GTF3C5 H1-1 H1-2 H1-3 H1-5 H2AC11 H2AC12 H2AC13 H2AC14 H2AC16 H2AC21 H2AC8 H2AJ H2BC10 H2BC11 H2BC12 H2BC13 H2BC14 H2BC17 H2BC18 H2BC21 H2BC3 H2BC4 H2BC5 H2BC7 H2BC8 H2BC9 H3C11 H3C2 H3C3 H3C7 H3C8 H4C13 H4C16 H4C4 HAPLN3 HBB HDGF HES1 HID1 HK2 HMG20B HOXB2 HOXC10 HS3ST2 HSPB1 IGF1R IGFBP3 IGFBP6 IL1RN IL4I1 ILF2 IRX5 ISG15 JUP KCNJ3 KIF12 KIFC2 KRT16 KRT18 KRT8 KRT81 LAMA3 LAPTM4B LCN2 LIPA LMOD1 LOX LRRC59 LSP1 LSR MAL2 MAPK15 MARCKSL1 MCM7 MDH2 MEX3A MGP MME MMP1 MMP10 MMP19 MMRN1 MMRN2 MROH1 MT-ATP6 MT-ATP8 MT-CO1 MT-CO2 MT-ND1 MT-ND2 MT-ND4 MT-ND4L MUC5B MYB MYBL1 MYBL2 NAT9 NHERF1 NPL NPNT NPW NQO1 OPLAH OPRPN OXTR PAMR1 PAQR6 PARD6B PDGFD PEG10 PHB1 PHF14 PI15 PIGR PLA2G2A PLEKHA6 POLR2J POP7 POTEE POTEF PRLR PTN PTPRF RAB11FIP1 RAB25 RAP1GAP2 RECQL4 RHPN1 S100A12 S100A14 S100A4 S100A8 S100P SACK1H SERINC2 SGK1 SLC39A6 SLC7A5 SPARCL1 SPP1 SQLE SREBF1 STARD10 SYAP1 SYNGR2 SYTL2 TBC1D16 TBC1D9 TENT5A TK1 TOB1 TOP2A TPD52 TPX2 TRPS1 TSPAN13 TTLL12 TUBB4B UBQLN4 WDR45B ZMYND8 ZNF107

Column: 12964_2026_3053_MOESM9_ESM.xlsx-HIIT_T_vs_N-Table_S3_List_of_differentially_expressed_genes_between_HIIT-T_vs_HIIT-N; 12964_2026_3053_MOESM9_ESM.xlsx-HIIT_T_vs_N-Unnamed_1
Genes (143): ACACA ACACB ACP5 ACSL1 ACSS2 ACVR1C ADAMTS2 ADH1B ADIPOQ ALDH2 ALDOC AQP7 BCAT1 BCL2A1 C5AR1 CA3 CALB2 CAPG CCL18 CCR1 CD4 CD52 CD53 CD84 CDKN2C CHIT1 CIDEA CIDEC CLEC7A COL1A1 COL1A2 COL3A1 COL5A1 COL5A2 CPXM1 CREB3L1 CTHRC1 CTSB CTSD CTSS CTSZ CXCR4 CYBA CYP27A1 CYTIP DGAT2 DMXL2 ECHDC3 ECHS1 ELOVL5 EVI2B FABP4 FASN FCER1G FGR FMO2 FN1 FPR3 FYB1 G0S2 GHR GM2A GPAM GPD1 GPNMB GRK3 GYG2 HACD2 HBB HK2 HLA-DRA HMOX1 HS3ST2 HSPA6 ITGAM ITGAX ITGB2 KCNIP2 KLB LAPTM5 LCP1 LEP LGALS12 LILRB4 LIPA LIPE LOX LPL LPXN LTBP1 ME1 MGST1 MMD MMP19 MSR1 MXRA5 NCF2 NCKAP1L NPL OLFML2B PC PCOLCE2 PCYOX1 PDE3B PEX19 PFKFB1 PIK3AP1 PLA2G2A PLA2G7 PLAAT3 PLAU PLD3 PLEK PLIN1 PLIN4 PPP1R1A PPP2R1B PRDX6 PRKAR2B PRXL2A PTPRC RASSF2 RBP4 RETSAT S100B SAA1 SAA2 SCD SERPINH1 SIK2 SLC16A7 SLC19A3 SLC2A4 SORBS1 SYK THRSP TIMP1 TIMP4 TM7SF2 TREM2 TYROBP VCAN VKORC1L1

Column: 12964_2026_3053_MOESM10_ESM.xlsx-Ctrl_T_vs_N-Table_S4_List_of_differentially_expressed_genes_between_Ctrl-T_vs_Ctrl-N
Genes (251): ABCA12 ABCA13 ABCA9 ABLIM3 ACACB ACKR3 ADAM8 ADAMDEC1 ADH1B ADM AKAP12 ALB ALDH1A1 ALYREF ANLN ANPEP ANXA1 AOC3 APOD AQP3 ARL4A ASPH AVPI1 BGN BICDL1 BOP1 CA3 CACNA1H CALML5 CANT1 CAT CAV1 CAV2 CAVIN2 CBX4 CCL19 CCL21 CD300LG CDC25B CDKN1C CEACAM6 CENPX CFD CHPT1 CHRDL1 CIDEA CLEC3B CLEC5A CLMP CNTFR COL10A1 COL11A1 COL27A1 COL3A1 COMP COTL1 COX6C COX7A1 CPLX1 CRABP2 CTHRC1 CXCL10 CXCL11 CXCL13 CXCL2 CXCL9 DCPH1 DEFB1 DKK3 DST ECM1 EFEMP1 EGFR EPHB4 EPN3 ESR1 ESRP1 EVL FAM110A FBLN5 FERMT2 FGF2 FMO2 FOSL1 GAA GABARAPL1 GFRA1 GNG11 GPC1 GPC3 GPRC5A GPX3 GREM2 GSN GYPC H1-1 H1-3 H1-5 H2AC11 H2AC12 H2AC13 H2AC14 H2AC16 H2AC8 H2BC10 H2BC11 H2BC12 H2BC13 H2BC14 H2BC17 H2BC18 H2BC21 H2BC3 H2BC5 H2BC7 H2BC8 H2BC9 H3C11 H3C2 H3C3 H3C7 H3C8 H4C13 HAPLN3 HID1 HORMAD1 HOXB2 HOXC10 HSPB1 IFI6 IGFBP6 IL11 IL4I1 IRX5 ITGAX KCNJ3 KRT16 LACRT LAMA3 LAPTM5 LEPR LIMCH1 LMOD1 LPL LRRC15 LRRC59 LSR LYVE1 MAMDC2 MAOA MAOB MARCKSL1 MBD6 MCAM MDK MFAP5 MGP MME MMP10 MMP12 MMP9 MMRN1 MOCS1 MRAS MROH1 MTCL2 MTURN MUC5B MYBL1 MYBL2 MYH11 MYL9 NBEAL2 NCOR2 NHERF1 NPR1 NPW NT5E OLR1 OPRPN OXTR PAMR1 PCDH18 PDK4 PFKFB3 PGGHG PHB1 PI15 PI16 PIGR PIK3C2G PIM2 PLAAT3 PLPP5 PLSCR4 POP7 POSTN PPP1R14A PRKX PTN PYGO2 RAB11FIP1 RAB3D RAC2 RARRES2 RBP7 RGS2 RND3 RRAS S100A12 S100A8 S100B S100P SAA2 SACK1H SCARA5 SDC1 SELL SEMA5A SEPTIN9 SERPINE2 SFRP1 SH3D19 SLC2A4 SLC7A5 SMIM3 SNCG SOD3 SPATA20 SPP1 SQLE SREBF1 STARD10 SVEP1 SYNGR2 SYNM TGFBR3 TK1 TMC6 TMEM132C TNS1 TOB1 TOP2A TPD52 TPX2 TTLL12 TUBB4B TYMP WLS ZNF107 ZNF703

Column: 12964_2026_3053_MOESM10_ESM.xlsx-Ctrl_T_vs_N-Unnamed_1
Genes (253): ABCA12 ABCA13 ABCA9 ABLIM3 ACACB ACKR3 ADAM8 ADAMDEC1 ADH1B ADM AKAP12 ALB ALDH1A1 ALYREF ANLN ANPEP ANXA1 AOC3 APOD AQP3 ARL4A ASPH AVPI1 BGN BICDL1 BOP1 CA3 CACNA1H CALML5 CANT1 CAT CAV1 CAV2 CAVIN2 CBX4 CCL19 CCL21 CD300LG CDC25B CDKN1C CEACAM6 CENPX CFD CHPT1 CHRDL1 CIDEA CLEC3B CLEC5A CLMP CNTFR COL10A1 COL11A1 COL27A1 COL3A1 COMP COTL1 COX6C COX7A1 CPLX1 CRABP2 CTHRC1 CXCL10 CXCL11 CXCL13 CXCL2 CXCL9 DCPH1 DEFB1 DKK3 DST ECM1 EFEMP1 EGFR EPHB4 EPN3 ESR1 ESRP1 EVL FAM110A FBLN5 FERMT2 FGF2 FMO2 FOSL1 GAA GABARAPL1 GFRA1 GNG11 GPC1 GPC3 GPRC5A GPX3 GREM2 GSN GYPC H1-1 H1-3 H1-5 H2AC11 H2AC12 H2AC13 H2AC14 H2AC16 H2AC8 H2BC10 H2BC11 H2BC12 H2BC13 H2BC14 H2BC17 H2BC18 H2BC21 H2BC3 H2BC5 H2BC7 H2BC8 H2BC9 H3C11 H3C2 H3C3 H3C7 H3C8 H4C13 HAPLN3 HID1 HORMAD1 HOXB2 HOXC10 HSPB1 IFI6 IGFBP6 IL11 IL4I1 IRX5 ITGAX KCNJ3 KRT16 LACRT LAMA3 LAPTM5 LEPR LIMCH1 LMOD1 LPL LRRC15 LRRC59 LSR LYVE1 MAMDC2 MAOA MAOB MARCKSL1 MBD6 MCAM MDK MFAP5 MGP MME MMP10 MMP12 MMP9 MMRN1 MOCS1 MRAS MROH1 MT-CO2 MTCL2 MTURN MUC5B MYBL1 MYBL2 MYH11 MYL9 NBEAL2 NCOR2 NHERF1 NPR1 NPW NT5E OLR1 OPRPN OXTR PAMR1 PAXX PCDH18 PDK4 PFKFB3 PGGHG PHB1 PI15 PI16 PIGR PIK3C2G PIM2 PLAAT3 PLPP5 PLSCR4 POP7 POSTN PPP1R14A PRKX PTN PYGO2 RAB11FIP1 RAB3D RAC2 RARRES2 RBP7 RGS2 RND3 RRAS S100A12 S100A8 S100B S100P SAA2 SACK1H SCARA5 SDC1 SELL SEMA5A SEPTIN9 SERPINE2 SFRP1 SH3D19 SLC2A4 SLC7A5 SMIM3 SNCG SOD3 SPATA20 SPP1 SQLE SREBF1 STARD10 SVEP1 SYNGR2 SYNM TGFBR3 TK1 TMC6 TMEM132C TNS1 TOB1 TOP2A TPD52 TPX2 TTLL12 TUBB4B TYMP WLS ZNF107 ZNF703
